Paper: PMC6744470
Gene lists read by software from the paper's tables and supplementary files (Rummagene). Names were converted to human gene symbols, whatever the organism studied; row order is not kept.

Column: 41598_2019_49734_MOESM1_ESM.docx-0-Gene
Caption: this therapy, and survival rates in murine B16F10 melanoma was over 80% (Supplementary Fig. **S1**)  Supplementary_information
Genes (23): IDO1, KDR, CD274, CCL20, IL7, IL2, STAT3, MRC1, IL17A, GATA3, HMOX1, IL4, CXCL10, IL5, IL15, IL13, CD86, IL6, TBX21, GAPDH, IL10, IDO2, CCL5
